Paper: PMC11144331
Source: Rummagene, which extracts columns of genes from supplementary tables. Genes are given as human symbols even where the study used another organism, and not in the table's order.

Column: 12864_2024_10452_MOESM6_ESM.xlsx-Sheet1-Unnamed_1; 12864_2024_10452_MOESM6_ESM.xlsx-Sheet2-gene_name
Genes (451): ABTB2 ACBD7 ADAM22 ADAMTS3 ADAMTSL2 ADCY5 ADCY8 ADGRB1 AFF2 AGBL4 AGR2 AK5 ALX4 APCDD1 APCDD1L AQP11 ARHGDIG ARID5B ARPC1B ASIC2 ASIP ASTN2 ATP10A ATP6V0A4 B3GALT1 B3GNT7 BAIAP2 BAIAP2L1 BCL11B BLVRA BMP2 BMP6 BMP7 BOC C1QTNF12 C1QTNF7 C1QTNF8 C8orf34 CA10 CACFD1 CACNA1C CACNA1G CACNB2 CALCR CALML4 CAPN2 CARD10 CASKIN1 CBFB CCDC83 CCN4 CD109 CDCP1 CDH18 CEMIP CFAP96 CHGA CHRD CHRDL1 CHST1 CHST11 CHST13 CHST8 CLBA1 CLDN1 CNNM1 CNTN3 CNTN4 CNTN5 COL16A1 COL17A1 COL8A2 COL9A2 COPG2 CORIN CPE CREB3L2 CRMP1 CRTAC1 CRYBB1 CSDC2 CSTB CTSK CUBN CUX2 CYB561A3 CYGB CYTIP DAAM2 DACT2 DBX2 DCT DDX31 DKK1 DKK3 DLX5 DNAJC12 DNAJC6 DNER DPYSL4 DUSP29 ECE1 EDAR ELAVL4 ELF3 ELMOD1 EMX2 EN1 ENO2 ENPP2 ENTPD1 EPB41L4B EPHA7 EPS8 FAAP24 FAH FAM149A FAM167A FAM222A FARP2 FAT4 FBXO41 FERMT1 FGF3 FGF4 FGF8 FGFR2 FHL2 FICD FJX1 FLRT3 FN3KRP FOXA2 FOXC1 FSTL4 GABRA2 GABRA5 GALNT13 GAP43 GASK1A GATA3 GATA6 GCNT7 GDAP1 GDF10 GDF5 GGA2 GLA GLCCI1 GLIS1 GNAO1 GNG4 GPR143 GPR153 GPR39 GPSM1 GPT2 GREB1 GREM1 GSG1L GTPBP8 HAND1 HAO2 HBZ HNMT HOXA3 HOXB3 HOXB5 HOXD10 HOXD12 HOXD3 HOXD9 HS3ST2 HS3ST6 HSD17B2 HSPA5 HTR1B HTR1E HTR2C HVCN1 ICA1 ID2 ID4 IFITM5 IGSF9 IHH IL10RB IL16 IL17REL IL1RAPL1 IL33R IRX1 IRX3 IRX4 ISLR2 ISM1 ITGA11 ITGB8 ITGBL1 JAZF1 KAZN KCNA3 KCNG1 KCNJ4 KCNK5 KCNMB4 KCNQ3 KCNS1 KCNV1 KCTD1 KCTD17 KERA KHDRBS2 KIF17 KIF26B KLHL14 LAD1 LAMC2 LAMP5 LAPTM4B LBH LGALS1 LHX8 LIMD2 LIMK2 LIPC LPAR5 LRAT LRATD1 LRFN5 LRP1B LRRC10 LRRN2 LRRTM1 LRRTM4 LTA4H LTBP1 LTF MAB21L2 MAL2 MALL MANEAL MAP6 MAP7 MAPK12 MCTP2 MCUB MIIP MKKS MLNR MME MT4 MTHFD1L MTMR4 MYBBP1A MYLK MYLK3 MYO3B MYOCD MYOF NAAA NALF1 NANOS1 NBL1 NCMAP NDNF NDST4 NEBL NGB NHS NKAIN2 NKX2-1 NKX2-5 NKX3-2 NLGN1 NLGN3 NLRC3 NMNAT2 NOG NPAS3 NPPB NRCAM NRG3 NRGN NRTN NTF3 NTNG1 NTS OLFM3 OSBPL5 OSR2 OXTR P2RY4 PACSIN1 PAX1 PBX1 PCBD1 PCDHB3 PDE1A PFKP PGR PHACTR3 PHLDA3 PHOSPHO1 PIANP PITX1 PKDCC PKP2 PLCL1 PPARG PPP1R1C PRG4 PRKAR2B PRMT2IP PTCHD3 PTGS2 PTHLH PTN PTPRU PTX3 PYGB RAB32 RASL11B RAVER2 RCAN2 RDH11 RFC2 RFLNA RGS9 RHOV RSPO1 RSPO2 RTN4R RTN4RL1 RUNX2 RXFP2 RYBP S100A4 SALL1 SATB1 SBSPON SCG5 SCIN SDC3 SDK1 SEMA3E SERPINE3 SERPINI1 SFMBT2 SFRP2 SGSM1 SH2B3 SH2D4A SHH SHISA3 SHMT1 SHOX2 SIAH3 SIK2 SIM1 SLAIN1 SLC10A7 SLC16A2 SLC19A2 SLC1A2 SLC1A6 SLC25A22 SLC29A4 SLC35F1 SLC35F2 SLC35F3 SLC39A8 SLC7A11 SLC7A3 SLIT2 SLIT3 SMAD6 SMIM18 SNAP25 SNORC SORCS1 SOSTDC1 SOWAHC SOX9 SP5 SPNS3 SPOCK1 SPON1 SPOUT1 SRD5A3 SRI SSBP3 SST SSTR5 STK35 SYT1 SYTL2 TAGLN TAT TBX18 TBX4 TCAIM TCF21 TECRL TFAP2A TFAP2B TMEM100 TMEM114 TMEM117 TMEM119 TMEM132B TMEM132C TMEM196 TMEM243 TMEM268 TMEM45A TMEM9 TMPRSS9 TNC TNFRSF11B TNFSF11 TNR TOX3 TP63 TP73 TRPS1 TRPV4 TRUB1 TSHZ3 TTC27 TYR UNC5C UNC80 UST VASN VAT1L VILL VIT VWC2L WIF1 WNT5A WRN WT1 XYLB ZBTB7B ZDHHC22 ZDHHC23 ZFPM1 ZIC3 ZNF536 ZNF804A

Column: 12864_2024_10452_MOESM9_ESM.xlsx-Sheet1-Unnamed_1
Genes (184): ABCC8 ABRA ACTN2 ADGRF5 AFAP1L1 AFF1 AGMAT ANKRD33B ANO1 AQP4 ARHGEF9 ARL13A ASB5 BCAS1 BCHE BCL6 BDKRB1 BTBD6 C10orf71 CA12 CA2 CA4 CADM2 CASQ2 CAV2 CAV3 CAVIN4 CCDC69 CCDC88C CCNI CD151 CD247 CDH13 CDH8 CIAO2B CIAO3 CLDN5 CLEC19A CMTM8 CNTN6 COBL COL15A1 COL4A6 COL6A3 COLQ COQ8A CPEB3 CYFIP2 DAG1 DAPP1 DDO DHRS7C DMD DNASE1L3 DOK5 EFCAB5 EGF EGFL7 ENPP1 ETNPPL FAHD1 FAM131B FAM180B FGFRL1 FILIP1 FKBP3 FLT1 FXYD6 GAMT GNG11 GPR171 GPR19 GPX3 GRB10 HAGH HBEGF HEPH HHATL HIPK3 HSPB8 HTR2B HTR3A HTRA1 IGFBP7 IQUB KCNG2 KCNJ11 KCNK10 KLHDC7A KLHL3 KLHL40 KLHL41 LBX1 LIMCH1 LMO7 LONRF2 LRIT2 LRRC39 LRRFIP1 MAP3K8 MAPKBP1 MARCHF8 MLIP MMRN2 MTERF2 MTTP MYBPC1 MYBPH MYO1E MYO5C MYOM2 MYOM3 MYOT MYPN NEURL1B NEXN NGEF NOS1 NPBWR2 NTMT2 NUTF2 P2RY1 PACSIN3 PCMTD1 PDE8A PHKA2 PHYHD1 PKIA PLCD4 PNOC POLL POPDC1 PP2D1 PPM1K PPP1R3A PTGS1 RAMP1 RASGRF1 RASGRP3 RASL10B RBM20 REEP1 RETREG1 RFX4 RNF217 RPS28 RRAD RYR3 SAT1 SGCZ SGMS1 SH3TC1 SIAH1 SLC13A3 SLC25A42 SLC25A48 SLC37A1 SMIM5 SMTN SMYD1 SNX10 SPATA7 SPRY3 SPTB SSPN SSTR2 STKLD1 STPG1 STYX SYNPO THNSL2 TMEM116 TMEM182 TMEM233 TMPRSS13 TSC1 TSPAN15 TTLL7 TXLNB USH1C USP28 VEGFA XDH YIPF7
